Paper: PMC5400527
Source: Rummagene, which extracts columns of genes from supplementary tables. Genes are given as human symbols even where the study used another organism, and not in the table's order.

Column: oncotarget-08-20572.nxml--Gene_symbol
Caption: To investigate this, we performed a systematic functional perturbation of Fra-**1**  The 31-gene Fra-1-dependent signatureABHD11ADORA2BAURKBBIRC5CENPMCHAF1ACHMLE2F1EZH2FEN1FOXM1H2AFZIGFBP3MCM10MCM2MTDHPAICSPCOLN3PHLDA1PPP2R3APTGESPTP4A1RRP1SCDSEC14L1SFNSH3GL1SMTNTJAP1TRFPYTHDF1
Genes (30): ABHD11, ADORA2B, AURKB, BIRC5, CENPM, CHAF1A, CHML, CHMP1A, E2F1, EZH2, FEN1, FOXM1, H2AZ1, IGFBP3, MCM10, MCM2, MTDH, PAICS, PHLDA1, PPP2R3A, PTGES, PTP4A1, RRP1, SCD, SEC14L1, SFN, SH3GL1, SMTN, TJAP1, YTHDF1
